Paper: PMC6307475
Gene lists read by software from the paper's tables and supplementary files (Rummagene). Names were converted to human gene symbols, whatever the organism studied; row order is not kept.

Column: etm-17-01-0621.nxml--Gene_name
Caption: differentially expressed mRNAs were identified. The top 25 differentially expressed mRNAs are listed in **Table V**  Top 25 differentially expressed mRNAs according to the FC values between the two groupsENSG00000215472ENSG00000163563ENSG00000185745ENSG00000196705ENSG00000184730ENSG00000058453ENSG00000268750ENSG00000263136ENSG00000134539ENSG00000125755ENSG00000070031ENSG00000126001ENSG00000251192ENSG00000146830ENSG00000204514ENSG00000218739ENSG00000177548ENSG00000127616ENSG00000257341ENSG00000261052ENSG00000138111ENSG00000168071ENSG00000139437ENSG00000159685ENSG00000175866
Genes (24): APOBR, BAIAP2, CCDC88B, CEBPZOS, CEP250, CHCHD6, CRIP1, CROCC, GIGYF1, IFIT1, KLRD1, MNDA, PAGR1, RABEP2, RPL17-C18orf32, SCT, SLC68A1, SMARCA4, SULT1A3, SYMPK, TCHP, ZNF431, ZNF674, ZNF814

Column: etm-17-01-0621.nxml--Ensembl_ID
Genes (22): APOBR, BAIAP2, CCDC88B, CEBPZOS, CEP250, CHCHD6, CROCC, GIGYF1, IFIT1, KLRD1, MNDA, RABEP2, RPL17-C18orf32, SCT, SLC68A1, SMARCA4, SULT1A3, SYMPK, TCHP, ZNF431, ZNF674, ZNF814
